Paper: PMC13765612
Gene lists read by software from the paper's tables and supplementary files (Rummagene). Names were converted to human gene symbols, whatever the organism studied; row order is not kept.

Column: v1.xml-Table_2-CpG
Genes (19): AFAP1L2, ARRB1, ATP8B3, BST1, CBS, CLDN15, CNKSR3, CSNK1E, CTDSPL, FAM184A, FRMD6, GOLT1A, IL20RB, RNF39, SLC25A10, SLC2A5, SRRT, TCP1, TMEM40
